Gene lists read by software from the paper's tables and supplementary files (Rummagene). Names were converted to human gene symbols, whatever the organism studied; row order is not kept.

Genes (13): CDH1, CEMIP, CLDN3, COL6A1, CRB3, L1CAM, PATJ, RPL32, SNAI1, SNAI2, TWIST1, VIM, ZEB1
Column: jci-136-198418-s020.pdf-0-Gene

Genes (102): ACAT1, ACSL4, ADAM10, APPL1, ARHGDIA, ARHGEF1, ASS1, ATRN, AXL, AZGP1, B3GNT7, BCAT1, BMP1, BTD, C1R, CA12, CALD1, CAPG, CCN2, CD44, CD81, CFB, CHST3, CLIC4, CLSTN3, CTSD, CTSF, CUL4B, DAG1, DNASE2, DNM1L, DPYSL2, EPB41L2, FBLN2, FRAS1, GALNT5, GBP1, GLG1, GRN, H1-5, H2BC18, H6PD, HLA-B, HNRNPUL1, HNRNPUL2, HS6ST2, ICAM1, IDUA, IFI30, LOXL2, LRP1, LTBP2, MAMDC2, MAN1B1, MANBA, MBTPS1, MEGF6, MSN, MYH10, MYL12B, NUCB1, OAF, P3H2, PACSIN2, PALLD, PAM, PDGFC, PDGFRL, PDLIM1, PEPD, PLAT, PLOD2, PLXNB2, POFUT2, PPIB, PPT2, PRCP, PRDX4, PROCR, PROS1, PSG3, PTK7, RNASET2, ROBO1, RTN4R, SERPINH1, SIRPA, SMPD1, SNX6, SOD2, SRPX2, SWAP70, TENM3, THBS1, TIMP2, TPM1, TWSG1, TXNDC5, UAP1, USO1, VASN, VCAN
Column: jci-136-198418-s022.xlsx-Fig_4A-Unnamed_0

Genes (303): ABHD14B, ACAT2, ACSL4, ACTN1, ADD1, AGL, AHNAK, AHSG, AIP, AKTIP, ANAPC1, ANK3, ANKRD17, ANXA1, ANXA11, ANXA6, ANXA7, AP1M2, AP2A1, APOBEC3C, ARFGEF1, ARHGAP35, ARHGAP4, ARHGEF1, ARHGEF16, ARHGEF2, ARMC9, ASL, ASNS, ASS1, ATP6V1C1, BCAR1, BOP1, BRCC3, CALD1, CAMSAP1, CAMSAP3, CAP2, CCDC6, CCNB1, CD81, CELF1, CEP170, CEP170B, CFL2, CHKA, CIAO1, CKMT1A, CLASP1, CLIC3, CNN1, COASY, COLGALT1, CORO1B, CPNE1, CPNE3, CRYBG1, CRYBG3, CTH, CTNND1, CTTN, CUL4B, DCXR, DDX46, DDX60, DGKA, DLGAP4, DNAJB4, DNM1, DNM1L, DPP3, DTX3L, ECPAS, EEA1, EML4, ENO3, EPB41L2, EPS8L2, ERCC6L, ERO1A, ERP44, ESRP1, FBXO2, FERMT2, FHL1, FHL2, FLNA, FLNC, FN1, G6PD, GALE, GBP1, GCA, GCNT2, GFPT1, GLUD1, GLUL, GMPR2, GNB2, GNS, GPD1L, GPHN, HCFC1, HDGF, HDLBP, HECTD1, HIP1, HK1, HNRNPDL, HNRNPM, HNRNPR, HOOK3, HSPD1, IDH1, IFIH1, IFIT1, IFIT2, IFIT3, IGF2R, ILK, IMPA2, INF2, INHBA, IQGAP1, IRF6, IRF9, IRGQ, ISG15, ISYNA1, JUP, KHDRBS1, KIF13B, KLC2, KLC4, KRT19, L3HYPDH, LGALS3, LIMA1, LMO7, LTA4H, LUZP1, MAGED2, MALT1, MAP2K3, MATR3, MCM4, MGLL, MRE11, MRTFB, MTA2, MTOR, MTREX, MVK, MX1, MYH10, MYO1B, MYO6, MYO9B, MYOF, NAA30, NAPRT, NEK9, NF1, NIBAN1, NIBAN2, NIF3L1, NME2, NMRAL1, NNMT, NPEPPS, NT5C2, NUDCD1, NUDT4, NUP153, NUP155, OAS3, OASL, OGT, OLFML2A, OSBPL3, P3H1, P4HB, PACSIN2, PALLD, PARP9, PARVA, PCNA, PDLIM4, PFN2, PGM2L1, PHLDB1, PICALM, PIK3R2, PITPNA, PITPNM1, PKN1, PLCG1, PLOD2, PLS1, PLS3, PNP, PNPO, POFUT2, PPFIA1, PPIAL4C, PPM1G, PPP1R2B, PPP2R5A, PRKAR1A, PRKCD, PRMT3, PRPF8, PRPS1, PTBP1, PUF60, QSOX1, RAB11B, RAB14, RAB32, RAB6C, RAB8A, RABEP1, RABGEF1, RAC1, RANBP9, RIPK2, RNF213, RNPEP, RPL29, RRAGC, RRBP1, RRM1, RTCA, SAAL1, SACK1H, SAMHD1, SCEL, SEC24D, SEMA3A, SEPTIN6, SERPINH1, SFN, SH2D3A, SHMT2, SHPK, SHTN1, SMC4, SNX1, SNX27, SNX5, SPAG9, SPECC1L, SPTAN1, SPTBN2, SQSTM1, SRRM2, SSH3, STAT1, SULT1A4, SUMF2, SWAP70, TAGLN, TARS3, TBL1XR1, TCP11L1, TGM2, THUMPD3, TKFC, TLN1, TMED7, TPD52, TPP2, TRIP12, TSC22D4, TTLL12, TUBA4A, TUBB3, TUBB4B, TWF2, TYMP, U2AF2, UAP1, UBA1, UBA7, UBAP2L, UBE2O, UBQLN2, UBXN6, UGDH, USP24, USP47, USP9X, VAC14, VCPIP1, VPS29, VPS53, WARS1, WDR44, WDR6, XPO5, ZFYVE19, ZNF185, ZYX
Column: jci-136-198418-s022.xlsx-Fig_S5F-Unnamed_0

Genes (200): ACAT2, ADA, ADD1, ADK, AIFM1, AK2, AKR1B1, AKR1C3, ANKHD1, ANXA1, ANXA2, ANXA3, ANXA6, ANXA8, API5, APIP, ARFIP2, ARHGDIB, ARHGEF1, ARHGEF10, ARPC1A, ASL, ASS1, ATP6V1A, B4GALT5, C1QBP, CAPS, CCDC124, CCNB1, CD2AP, CFL2, CLIC3, CMBL, CMPK1, COMT, COPS6, COPS7B, CPNE1, CPOX, CS, CSK, CTH, DARS1, DBN1, DCPS, DCTN1, DCUN1D5, DDX39A, DGKA, DHRS2, DPP3, DST, EDC4, EIF2A, EIF2AK2, EIF2S3, EIF5B, ENO2, ERO1A, FAF1, FBXO2, FKBP5, FTH1, FTL, G6PD, GAPVD1, GBP1, GDI1, GFPT1, GMPS, GOT1, GPI, GSTA1, GSTA2, GSTM2, GSTM3, GSTT2B, H4C1, HABP2, HCFC1, HPRT1, HSPA9, HSPD1, HSPH1, IDI1, IFIT5, IRF6, ITIH2, KARS1, KHSRP, KIF3B, KPNA4, LACTB2, LMNB1, LOXL2, MAP2K3, MAPK1, MAPK3, MOB4, MPRIP, MSN, MT2A, MVK, MYG1, MYL9, MYO6, NAA10, NANS, NIT1, NIT2, NMI, NMT2, NNMT, NPEPPS, NQO2, NT5C, NUP93, NXN, OXSR1, PACSIN2, PAFAH1B3, PAPSS2, PARP1, PBK, PCBD1, PCID2, PDLIM7, PELO, PFN2, PGD, PGK1, PGM3, PHGDH, PIP4K2A, PIR, PLOD2, PLS3, POTEI, PPP2R1A, PPP2R2A, PRDX5, PRPS1, PRPS2, PSMA1, PSMA2, PSMA4, PSMA6, PSMB3, PSMB5, PSMB7, PSMD13, PTER, PTPN12, QNG1, RAB32, RAB7A, RBBP7, RCC2, RCN1, RECQL, RIMOC1, RIN1, RNPEP, RPS7, SCRN2, SCRN3, SERPINB1, SERPINB9, SERPINH1, SMS, SOD2, SWAP70, TAGLN, TGM2, TKFC, TNPO2, TOMM34, TP53I3, TPD52, TPM1, TPM2, TPM4, TTC38, TTC4, TUBB2A, TUBB6, TWF1, TXNDC5, UAP1, UAP1L1, UBA1, UCHL3, UCK2, UROD, USP39, VAT1, VCPIP1, VIM, WARS1, YAP1
Column: jci-136-198418-s022.xlsx-Fig_S5G-Unnamed_0

Genes (5): CDH1, CEMIP, COL6A1, L1CAM, ZEB1
Column: jci-136-198418-s022.xlsx-Fig_S6C-Unnamed_0

Genes (7): CDH1, CDH2, SNAI1, SNAI2, VIM, ZEB1, ZEB2
Column: jci-136-198418-s022.xlsx-Fig_S6I-Unnamed_3; jci-136-198418-s022.xlsx-Fig_S6J-Unnamed_0

Paper: PMC12867136
